Paper: PMC11002805 (part 2 of 3)
Gene lists read by software from the paper's tables and supplementary files (Rummagene). Names were converted to human gene symbols, whatever the organism studied; row order is not kept.

Column: Table_5.XLSX-mmu-miR-672-5p-TargetScan
Genes (2248): A1CF, AAK1, AARS2, ABCA1, ABCA9, ABCB11, ABCC12, ABCC2, ABCC9, ABCD3, ABCF1, ABCG1, ABHD4, ABI2, ABLIM1, ABRAXAS2, ABTB3, ACAP2, ACAP3, ACBD4, ACBD5, ACKR3, ACP1, ACP6, ACSL6, ACSS2, ACTR2, ACVR1C, ACVR2A, ACVR2B, ADAD2, ADAM12, ADAM19, ADAM23, ADAMTS10, ADAMTS16, ADAMTS18, ADAMTS19, ADAMTS5, ADAMTSL3, ADAP1, ADARB2, ADAT1, ADCK1, ADCY2, ADCY5, ADCYAP1R1, ADGRA2, ADGRA3, ADGRB3, ADGRG2, ADGRL2, ADNP, ADNP2, ADORA3, ADPRH, ADRA2B, ADRB3, AEBP2, AFAP1L1, AFF2, AFG2A, AFTPH, AGAP1, AGO1, AGPAT3, AGPAT5, AGPS, AHCTF1, AHCY, AHCYL2, AHRR, AIF1L, AIG1, AIM2, AJAP1, AK2, AKR1C4, AKR7A2, AKT3, AKTIP, ALKAL2, ALPL, ALS2, ALX4, AMDHD2, AMER1, AMER2, AMIGO1, AMMECR1L, ANGEL1, ANGPT4, ANGPTL3, ANGPTL4, ANK1, ANK3, ANKEF1, ANKH, ANKIB1, ANKRD13B, ANKRD29, ANKRD34C, ANKRD61, ANLN, ANO5, ANTXR1, AOPEP, AP1G1, AP3S2, APBA2, APBB1, APOC4, APOOL, AQP2, AQP7, AQP9, ARB2A, ARC, ARFGAP2, ARFGEF3, ARFIP1, ARFRP1, ARHGAP24, ARHGAP26, ARHGAP36, ARHGEF10L, ARHGEF12, ARHGEF33, ARHGEF37, ARHGEF6, ARID3A, ARK2C, ARL13B, ARL3, ARL5A, ARL6IP5, ARMC8, ARMH3, ARMH4, ARPC4, ARPC4-TTLL3, ARPIN-AP3S2, ARSG, ARSK, ART1, ARTN, ARVCF, ASAH2, ASAH2B, ASB15, ASB6, ASB7, ASCC3, ASGR2, ASIC1, ASIC2, ASTN1, ASTN2, ASXL2, ATAD1, ATG2B, ATG4C, ATG7, ATL3, ATOSB, ATP12A, ATP13A5, ATP5F1E, ATP6V1C2, ATP6V1H, ATPAF2, ATRN, ATRNL1, ATRX, ATXN2L, AVPR1A, B3GAT3, B3GLCT, B3GNT7, B4GALT7, BAALC, BACE2, BAIAP2L1, BAZ2A, BBS10, BCAP29, BCAR1, BCAS1, BCAS3, BCAT1, BCL10, BCL2, BCL2L11, BCL2L12, BCL7A, BDH1, BDP1, BEND4, BFAR, BFSP2, BHLHA15, BICRAL, BLK, BMF, BMP7, BMP8A, BMP8B, BMPER, BMPR1A, BNC2, BNIP1, BNIP2, BOC, BOD1, BRD4, BRMS1L, BROX, BRPF3, BSN, BSND, BTBD3, BTD, BTN1A1, BYSL, C10orf105, C12orf75, C14orf132, C14orf180, C15orf62, C17orf107, C18orf54, C19orf73, C1QTNF1, C1QTNF7, C1orf116, C1orf21, C1orf50, C20orf144, C2orf72, C3orf70, C5orf24, C6orf141, C7, C8A, C8orf44-SGK3, C9, CA12, CA13, CA8, CACNA1B, CACNA1D, CACNA1E, CACNA1I, CACNB4, CACNG2, CACUL1, CADM1, CADM2, CADPS2, CALCOCO1, CALCR, CALCRL, CALHM5, CALU, CAMK1D, CAMK2D, CAMK4, CAMKV, CAND1, CANX, CAPN5, CAPRIN1, CARD14, CARM1, CARNMT1, CASP2, CATSPERZ, CAV1, CBFA2T3, CBL, CBLB, CBLN2, CBR1, CBX2, CBX7, CC2D1B, CCDC120, CCDC136, CCDC14, CCDC177, CCDC190, CCDC198, CCDC51, CCDC68, CCDC74A, CCDC81, CCDC88C, CCDC9B, CCN2, CCNG1, CCNO, CCNT2, CCSAP, CCSER1, CCZ1, CCZ1B, CD160, CD248, CD300LF, CD300LG, CD38, CD59, CD83, CD93, CD96, CDC25B, CDC42BPA, CDC42BPB, CDC42BPG, CDC73, CDCA2, CDCA4, CDCP1, CDH10, CDH11, CDH18, CDH19, CDH5, CDK14, CDK2AP1, CDK6, CDKL4, CDO1, CDON, CDYL2, CELF1, CELF2, CELSR1, CEMIP, CENPP, CEP41, CEP44, CEP57L1, CEP85, CER1, CERS6, CES2, CES5A, CFAP107, CFAP298, CFAP57, CGGBP1, CH25H, CHCHD5, CHIC1, CHIC2, CHL1, CHM, CHMP2A, CHORDC1, CHRDL1, CHRM3, CHRNA4, CHRNA9, CHST3, CHTF8, CHURC1-FNTB, CILK1, CINP, CISD1, CISD3, CITED2, CLCN4, CLDN15, CLDN7, CLEC18A, CLEC18B, CLEC18C, CLEC1A, CLEC7A, CLINT1, CLIP3, CLK2, CLOCK, CLVS2, CMA1, CMIP, CMKLR1, CMTM3, CNGB3, CNIH3, CNIH4, CNKSR3, CNNM1, CNNM2, CNNM3, CNOT2, CNP, CNRIP1, CNTN2, CNTNAP2, CNTNAP5, COL24A1, COL25A1, COL26A1, COL4A5, COL5A1, COL6A3, COL9A1, COL9A2, COLEC10, COLGALT2, COLQ, COPS4, CORO1C, CORO6, COTL1, COX10, COX15, COX17, COX6B2, COX8C, CPA3, CPEB2, CPSF2, CPT1B, CRACR2B, CRB2, CREBBP, CREBZF, CREG2, CREM, CRK, CRTC1, CRTC3, CRY2, CRYZ, CSAD, CSDC2, CSE1L, CSGALNACT1, CSNK1G1, CSRNP3, CSTF1, CSTF2T, CTDSPL, CTNNA2, CTNNA3, CTNND1, CTTNBP2, CTXN1, CUX2, CXADR, CXCR3, CYB561D1, CYB5D1, CYB5R5, CYCS, CYP19A1, CYP1A1, CYP1B1, CYP26B1, CYP2C18, CYRIA, CYTH4, DAAM2, DAP, DAPK2, DBNDD1, DBNL, DCAF10, DCAF11, DCAF17, DCAF7, DCBLD1, DCC, DCT, DCTN5, DCUN1D4, DCUN1D5, DDAH1, DDB2, DDI2, DDIAS, DDRGK1, DDX11, DDX54, DDX6, DECR1, DENND5B, DENND6B, DEPDC5, DERL2, DGKD, DGKE, DGKI, DHCR24, DHFR, DHX35, DIP2B, DIPK2B, DISC1, DLG2, DLGAP2, DLGAP4, DLK1, DLX3, DMBX1, DNAJB1, DNAJB12, DNAJB14, DNAJC10, DNAJC14, DNAJC19, DNAJC25, DNAJC25-GNG10, DNAJC28, DNAL1, DNM3, DNMT3A, DNMT3B, DOCK3, DOCK5, DOK5, DOT1L, DPF2, DPH3, DPP8, DPP9, DPY19L1, DPY19L4, DPYSL3, DQX1, DR1, DSE, DSN1, DST, DSTN, DTL, DTNB, DTX4, DUSP16, DUSP22, DUSP3, DUSP4, DYNAP, DYNLL2, DYRK2, EAPP, EARS2, EBF4, ECHDC3, EDDM3B, EDEM1, EEA1, EEFSEC, EEPD1, EFEMP2, EFHC2, EFR3A, EHD1, EHD4, EIF1, EIF3H, EIF3J, EIF3M, EIF4EBP2, EIF5A2, ELAPOR1, ELAVL3, ELF5, ELFN2, ELK3, ELK4, ELP4, ELP5, EMC2, EML1, EML5, ENAH, ENGASE, ENOX2, ENTPD1, ENTREP2, EPG5, EPGN, EPHA10, EPHA4, EPHA5, EPHA7, EPHA8, EPHB1, EPHX2, EPN2, EPPIN, EPPIN-WFDC6, EPSTI1, ERBB2, ERBB3, ERBB4, ERG, ERICH5, ERICH6B, ERLIN1, ERLIN2, ERN1, ESRRG, ESYT2, ESYT3, ETNK2, EVA1A, EXOC5, FADS1, FAIM2, FAM110B, FAM114A2, FAM124A, FAM131C, FAM135B, FAM163A, FAM168A, FAM174C, FAM184B, FAM204A, FAM20A, FAM219A, FAM222A, FAM222B, FAM234B, FAM241A, FAM47E, FAM53C, FAM76A, FAM78A, FAM81A, FAM8A1, FAM91A1, FAR2, FARP1, FARP2, FARSB, FAXC, FBLIM1, FBLN5, FBN2, FBXL4, FBXL8, FBXO10, FBXO28, FBXO30, FBXO33, FBXO34, FBXO42, FBXO46, FBXO47, FCGR3A, FCGR3B, FCHSD2, FCRL1, FEM1C, FGF1, FGF11, FGF2, FGF5, FGFR1, FH, FHL5, FIGN, FIZ1, FKBP14, FKBP1A, FLI1, FLOT2, FLVCR2, FMO2, FNDC10, FNDC8, FNTB, FOSB, FOSL2, FOXD1, FOXE1, FOXJ3, FOXN1, FOXN3, FOXO3, FOXP4, FPGS, FRAT2, FREM2, FRMD5, FRRS1, FSCN1, FSCN3, FSD1L, FSD2, FSTL4, FSTL5, FTSJ1, FUT9, FXR1, FXR2, FYCO1, FYN, FYRD1, FZD10, FZD4, FZD5, G3BP1, G6PC3, G6PD, GABRB1, GABRG2, GAD2, GALNT10, GALNT9, GALNTL6, GAN, GAREM1, GAREM2, GARIN1A, GAS2, GAS7, GASK1A, GATA6, GATAD2B, GATM, GBA2, GCFC2, GCLM, GCM1, GCOM1, GDNF, GDPD4, GEMIN7, GFRA1, GFUS, GGNBP2, GHDC, GINS4, GIPC3, GJA1, GJA3, GJB3, GJB4, GK5, GLB1L2, GLG1, GLI2, GLIPR1L2, GLMP, GLP1R, GLRX, GLT6D1, GMIP, GMNC, GMNN, GMPS, GNA13, GNAL, GNAQ, GNAT1, GNB5, GNG10, GNRHR, GOLGA4, GOLGA7B, GOLPH3, GOLPH3L, GOPC, GP1BB, GP6, GPATCH2, GPATCH8, GPBP1, GPC6, GPCPD1, GPD1L, GPN3, GPR107, GPR15, GPR176, GPR183, GPR20, GPR22, GPR26, GPR27, GPR37L1, GPR50, GPR84, GPR85, GPR88, GPRC5B, GPRIN3, GRAMD1B, GRAP, GRHL3, GRIN1, GRIN2A, GRIN2B, GRK5, GRK6, GRM4, GSPT1, GSX1, GTF2E1, GTPBP1, GUCY1A1, GUCY1A2, GUCY2C, GXYLT1, GXYLT2, GYG1, H1-0, H2AC25, HAL, HAS3, HAUS2, HAVCR2, HCN1, HCN4, HDC, HDX, HECA, HECW1, HECW2, HEPH, HFE, HIC2, HIF1AN, HIF3A, HIP1, HIPK2, HIVEP1, HIVEP3, HK2, HLA-DOA, HLCS, HMGA2, HMGB3, HMGXB4, HNF4A, HNMT, HNRNPDL, HNRNPR, HNRNPU, HOATZ, HOOK1, HOXA13, HOXA9, HOXB13, HOXC13, HPD, HRH4, HS3ST3A1, HS6ST3, HSDL1, HSPB7, HTATIP2, HTR4, HTR7, HTRA3, HTT, HUNK, HYCC1, HYCC2, ICA1L, IDH3B, IDS, IFFO2, IFNLR1, IFT140, IGF1R, IGF2BP1, IGFBP4, IGFBP5, IGSF6, IKZF1, IKZF2, IKZF3, IKZF4, IL10RA, IL17RD, IL17RE, IL18BP, IL1RAPL1, IL2RA, IL2RG, IL7, ILF2, IMPACT, IMPG1, ING4, ING5, INHBA, INPP4B, INPP5E, INPP5K, INSYN2B, INTS2, INTS7, IPO5, IQSEC2, IRAG1, IREB2, IRF6, IRS4, IRX4, ITCH, ITGA11, ITGA2, ITGA5, ITGA9, ITGAV, ITGB1BP1, ITGB3, ITIH6, ITK, ITPKB, ITPR2, JADE3, JAGN1, JAKMIP2, JAKMIP3, JCAD, JMJD1C, JMJD8, JPH4, JUN, KANK2, KARS1, KATNAL1, KAZALD1, KAZN, KBTBD12, KBTBD13, KBTBD8, KCNA1, KCNA3, KCNA6, KCNAB1, KCNC1, KCNC3, KCND3, KCNG3, KCNG4, KCNH1, KCNH4, KCNJ15, KCNJ5, KCNK10, KCNK3, KCNK5, KCNMB3, KCNN3, KCNQ5, KCNS2, KCNS3, KCTD15, KCTD16, KCTD3, KDM1B, KDM4D, KDM6A, KDM7A, KHNYN, KIAA0930, KIAA1191, KIAA1755, KIF16B, KIF1A, KIF26B, KIF2A, KIF2C, KIFAP3, KIRREL1, KLF1, KLF10, KLF12, KLF7, KLF8, KLF9, KLHDC1, KLHDC7A, KLHDC8A, KLHL15, KLHL29, KLHL3, KLK10, KLK11, KLK13, KLK2, KLK4, KLK7, KLLN, KMT2C, KMT5C, KPNA1, KPTN, KRT5, KRT6B, KRT6C, KRT80, KRTAP13-1, KRTAP24-1, KRTAP8-1, LAMB4, LAMC1, LAMP1, LAMP5, LARP1, LAT, LCN15, LCOR, LDB1, LDLR, LENG9, LEPR, LGALS3BP, LGALSL, LHFPL2, LHFPL4, LHFPL6, LHX4, LIG3, LILRA6, LIMS2, LIN28A, LIN54, LIN7A, LIPN, LMNTD1, LMO4, LMX1B, LONRF2, LPCAT1, LRIT3, LRMDA, LRP2, LRP2BP, LRRC14, LRRC15, LRRC20, LRRC27, LRRC28, LRRC3, LRRC40, LRRC49, LRRC59, LRRC69, LRRC8C, LRRTM3, LSAMP, LTBP2, LTBP4, LTN1, LUC7L3, LUZP1, LY6H, LYNX1, LYPD6, LYPLA2, LYRM4, LYSMD3, LYST, LZTFL1, MACF1, MACIR, MACROD2, MAF, MAFA, MAG, MAGI3, MAGIX, MAL2, MALL, MAMDC4, MAML2, MAN1A2, MAN1B1, MAN2A2, MANBAL, MAP1A, MAP3K3, MAP3K4, MAP3K7CL, MAP3K8, MAP3K9, MAP4K1, MAP7D2, MAP9, MAPK4, MAPK8, MAPK8IP1, MAPK8IP2, MAPKAPK2, MAPKAPK3, MAPRE1, MAPT, MARCHF3, MARF1, MARK2, MAT2A, MAT2B, MAVS, MB21D2, MBD1, MBNL3, MBP, MBTPS2, MCAM, MCCC2, MCFD2, MCIDAS, MCRIP2, MCTP1, MCU, MDGA2, MECOM, MED12L, MED14, MEDAG, MEFV, MEGF11, MEIS2, MEMO1, MEN1, MESD, MEST, METAP1, METTL8, MEX3B, MEX3C, MFAP3, MFAP3L, MFAP5, MFHAS1, MIDEAS, MINDY2, MIX23, MLEC, MLF2, MLLT1, MLLT3, MLNR, MLXIP, MMAB, MMD2, MMGT1, MMP11, MMP16, MMS19, MMS22L, MMUT, MN1, MNAT1, MNMIP1, MOCS1, MOCS2, MORN4, MPDZ, MPEG1, MPIG6B, MPPE1, MRNIP, MROH9, MRPL16, MRPL46, MRPL49, MRPS25, MRPS26, MRPS7, MS4A3, MSANTD2, MSH4, MSL1, MSL2, MSMO1, MSRB1, MSX2, MT-ND4L, MT-ND5, MTA2, MTA3, MTCL1, MTF1, MTHFD2, MTHFR, MTMR10, MTMR11, MTMR14, MTOR, MTX2, MTX3, MUC20, MUC3A, MXD1, MXI1, MYC, MYH15, MYH9, MYO10, MYO1C, MYO5A, MYO7A, MYO9A, MYOZ2, MYT1L, MZF1, N4BP1, N4BP2, NAA15, NAA38, NAALADL2, NABP1, NACC2, NADK, NAGS, NAIF1, NALCN, NALF1, NAPA, NARS1, NATD1, NAV1, NAV2, NAV3, NCAM1, NCAM2, NCAPH2, NCBP1, NCBP3, NCKAP5, NCKIPSD, NCOA1, NCOA2, NCOA4, NCOR1, NCS1, NDNF, NDST1, NECTIN1, NECTIN3, NEK9, NEMP1, NEMP2, NET1, NETO2, NFASC, NFIA, NFIC, NFIX, NFKB2, NFS1, NFYB, NHS, NID1, NIN, NIPSNAP3B, NKAIN2, NLN, NLRC5, NLRP1, NMNAT3, NOS1, NOS1AP, NOVA2, NPAS3, NPC1, NPHP3, NPLOC4, NPRL3, NR2C1, NR2E1, NR4A3, NR6A1, NRBF2, NRG3, NRGN, NRIP3, NRK, NRL, NRP2, NRXN3, NSD1, NSD2, NSD3, NSMF, NSUN6, NT5E, NTS, NUCKS1, NUDT16, NUFIP2, NUP98, NXN, NXPE3, NXPH3, OAF, OAZ3, OCRL, OGG1, OLFML2A, OLR1, ONECUT1, ONECUT2, OPA3, OPHN1, OPRK1, OR1L8, OR51E1, OR51G2, ORC4, OSBPL1A, OSBPL8, OSCAR, OSCP1, OSMR, OSTF1, OTC, OTUD3, OTULINL, OVOL1, OXLD1, OXSR1, P2RX7, P2RY1, P2RY11, P2RY13, P2RY4, PABPC1L, PABPC1L2A, PABPC1L2B, PACSIN1, PAFAH1B2, PAFAH2, PAIP2B, PAK3, PAK4, PALLD, PALS1, PAM, PAN3, PANK1, PANK3, PAPLN, PAPOLG, PAQR3, PARK7, PARN, PARP1, PARP8, PARVA, PATE3, PATJ, PATZ1, PAX2, PAX8, PBOV1, PBX1, PCBP2, PCDH20, PCDHB15, PCGF3, PCK1, PCLAF, PCNX4, PCSK1N, PCSK4, PCSK5, PCSK6, PDCL, PDE10A, PDE4A, PDE4D, PDE7A, PDHA1, PDIA6, PDIK1L, PDK3, PDPR, PEA15, PEAK1, PER2, PEX11B, PEX12, PEX5L, PGAM1, PGLYRP2, PGM2, PGP, PGR, PGRMC1, PHC3, PHETA2, PHF19, PHF20, PHF20L1, PHIP, PHKG2, PHLPP2, PHTF2, PHYHIP, PHYHIPL, PI15, PI4K2B, PID1, PIEZO2, PIGK, PIGP, PIGQ, PIGR, PIK3CA, PIK3R1, PIK3R2, PIM2, PIN1, PINLYP, PIP5K1C, PIP5KL1, PIRT, PITPNC1, PITPNM2, PKD2, PKNOX2, PKP2, PLA2G2D, PLA2G3, PLAG1, PLAGL2, PLCB1, PLCE1, PLCG2, PLCH2, PLCXD3, PLEKHA7, PLEKHG2, PLEKHG4, PLEKHM1, PLEKHO1, PLEKHO2, PLET1, PLIN5, PLOD1, PLP1, PLPP3, PLPPR4, PLXDC1, PLXDC2, PLXNA1, PLXNA2, PLXNB1, PMCH, PMP22, PNMA3, PNPLA5, POFUT3, POGK, POLA2, POLH, POLK, POLM, POLR2A, POLR2F, POLR2J2, POLR2M, POLR3G, POU2F1, POU3F3, POU5F1B, PPA2, PPAN, PPAN-P2RY11, PPARA, PPARGC1B, PPBP, PPEF2, PPL, PPP1R12B, PPP1R14B, PPP1R1C, PPP1R3B, PPP1R42, PPP2R2B, PPP2R2D, PPP2R3A, PPP2R5E, PPP3CC, PPP6C, PRAMEF11, PRAMEF4, PRDM16, PRDM5, PRDX3, PREB, PRELP, PREP, PRICKLE2, PRKAA2, PRKN, PRLR, PRMT5, PROB1, PROX1, PROX2, PRPF38A, PRPF40A, PRR19, PRR9, PRRC2B, PRRG4, PRRT1, PRRT2, PRSS35, PRTG, PRUNE2, PRX, PSD3, PSEN1, PSKH1, PSMB2, PSMB5, PSMC4, PSMF1, PSMG2, PSMG4, PTAR1, PTCHD4, PTDSS1, PTEN, PTER, PTGFRN, PTGS2, PTP4A1, PTPDC1, PTPN1, PTPN11, PTPN14, PTPN20, PTPN4, PTPN9, PTPRB, PTRH2, PURG, PUS1, PXDC1, PXK, PXN, PYGO1, QKI, QPCTL, QRSL1, QSOX1, QTMAN, RAB18, RAB20, RAB24, RAB35, RAB3B, RAB3GAP1, RAB40C, RABGEF1, RAD18, RAD23A, RAD51D, RAI14, RALGPS1, RAN, RANBP10, RANBP3L, RANGRF, RAPGEF4, RAPGEF5, RAPH1, RAPSN, RASAL2, RASSF7, RBBP8, RBFOX2, RBM12B, RBM27, RBM28, RBM4B, RBM7, RBM8A, RBMS1, RBPMS2, RCAN1, RCBTB1, RCN2, RCOR3, RCSD1, RD3, RDH10, RECQL5, REEP2, REEP5, REEP6, REST, REXO1, RFFL, RFX3, RGS10, RGS5, RHBDD1, RHOB, RHOQ, RIC1, RIC8B, RICTOR, RIF1, RIMBP2, RIMOC1, RIMS1, RIPK1, RIPPLY3, RNASE13, RND2, RND3, RNF125, RNF126, RNF130, RNF145, RNF150, RNF152, RNF181, RNF182, RNF185, RNF19A, RNF217, RNF39, RNF4, RNF40, RNLS, ROBO1, RORB, RPAIN, RPAP2, RPH3A, RPRD2, RPS15A, RPS6KA3, RPS6KA5, RPS6KC1, RREB1, RRP1B, RRP7A, RSF1, RSPH10B, RSPH10B2, RSPH3, RSPH9, RTKN2, RTL10, RTTN, RUNDC3B, RYBP, RYK, S100A16, S1PR1, S1PR3, SACK1C, SALL1, SAMD11, SAMD4A, SAMD8, SAMTOR, SAR1B, SARDH, SASH1, SAT1, SAXO2, SBF1, SBK1, SBNO1, SC5D, SCAF11, SCAI, SCAMP1, SCD, SCD5, SCIN, SCN2B, SCN3B, SCN9A, SCP2, SCRG1, SCRT1, SCUBE3, SCYL3, SDC3, SDHC, SDK2, SDR16C5, SEC13, SEC14L2, SEC16B, SEC22A, SEH1L, SELENOT, SEMA3A, SEMA4D, SEMA6A, SEMG1, SEPHS2, SEPTIN5, SEPTIN7, SEPTIN8, SEPTIN9, SERP1, SERPINA1, SERPINA3, SERTAD3, SERTM1, SESN3, SESTD1, SETBP1, SETD1B, SETD7, SEZ6L, SF1, SFRP1, SFT2D2, SFXN1, SFXN5, SGCG, SGK3, SGTB, SH2D4A, SH2D4B, SH2D5, SH3BP2, SH3BP5, SH3PXD2A, SH3TC2, SHANK2, SHANK3, SHC3, SHC4, SHISA2, SHISA6, SHISA9, SHROOM4, SIAH2, SIDT1, SIK1, SIK3, SIL1, SIRPA, SIX3, SKP1, SKP2, SLAIN2, SLAMF1, SLAMF7, SLC14A1, SLC16A13, SLC16A2, SLC16A3, SLC17A6, SLC17A7, SLC18A1, SLC19A3, SLC1A2, SLC22A2, SLC24A2, SLC25A18, SLC25A30, SLC25A37, SLC25A4, SLC25A45, SLC25A46, SLC26A1, SLC26A9, SLC28A1, SLC2A10, SLC2A12, SLC2A13, SLC30A4, SLC30A8, SLC31A1, SLC35A3, SLC35E4, SLC35F1, SLC35F3, SLC35H1, SLC38A1, SLC38A12, SLC38A2, SLC38A5, SLC38A9, SLC39A11, SLC39A8, SLC41A1, SLC43A2, SLC44A1, SLC45A2, SLC45A4, SLC46A1, SLC4A5, SLC4A8, SLC5A10, SLC60A1, SLC66A1, SLC6A20, SLC6A5, SLC7A6, SLC7A8, SLC8A1, SLC9A8, SLC9A9, SLC9D1, SLCO2A1, SLCO3A1, SLCO5A1, SLF2, SLIT1, SLITRK1, SLITRK4, SLMAP, SLX4IP, SMAD5, SMAD6, SMARCD1, SMARCE1, SMCO3, SMG1, SMG6, SMIM13, SMIM14, SMTNL2, SMUG1, SMURF1, SNTB2, SNW1, SNX13, SNX19, SNX30, SNX33, SOAT1, SORL1, SORT1, SOSTDC1, SOX1, SOX10, SOX18, SOX8, SP6, SPARCL1, SPATA13, SPATA18, SPATA21, SPATA31F1, SPATA6, SPATS2L, SPEF2, SPEM1, SPG7, SPHKAP, SPOCD1, SPOCK3, SPOPL, SPRR2D, SPRTN, SPRY3, SPRY4, SPTBN2, SQOR, SREBF2, SRF, SRGAP1, SRP72, SRPK1, SRPX, SRPX2, SRRM4, SRSF10, SRSF6, SSBP3, SSH2, SSTR3, ST6GALNAC4, ST6GALNAC5, ST7, ST8SIA2, ST8SIA3, STARD3NL, STARD7, STAT5A, STAU1, STIM1, STIMATE, STK24, STK35, STK4, STK40, STN1, STRADA, STRC, STRIP1, STRN, STX16, STX17, STX2, STX6, STXBP4, SUFU, SULF1, SULF2, SULT1B1, SUPT6H, SURF4, SUSD1, SV2A, SWSAP1, SYF2, SYN1, SYNCRIP, SYNGR1, SYNJ1, SYNJ2BP, SYT1, SYT11, SYT2, TAB2, TACR1, TACR2, TADA2A, TAFA4, TANC2, TAOK1, TARS3, TASP1, TAX1BP3, TBC1D10B, TBC1D14, TBC1D15, TBC1D31, TBC1D9B, TBCK, TBL3, TCEA2, TCEAL2, TCEAL6, TCEAL7, TCF7L2, TEAD1, TECTA, TEDC2, TEDDM1, TENT4B, TENT5B, TERF1, TERT, TET1, TET3, TEX10, TEX13B, TEX19, TEX35, TFCP2, TFCP2L1, TFEC, TFR2, TGFA, TGFBRAP1, TGM4, TGM7, THAP11, THAP12, THBS1, THBS2, THRA, THUMPD3, TIGD2, TIGD5, TIGIT, TIMM10B, TIMM22, TIMM23, TIMM8B, TIMP3, TINAGL1, TIPE3, TK1, TKFC, TLL2, TLN2, TM9SF3, TMBIM4, TMCO4, TMEM106B, TMEM117, TMEM127, TMEM134, TMEM135, TMEM143, TMEM144, TMEM154, TMEM167A, TMEM170A, TMEM179B, TMEM183A, TMEM184A, TMEM185B, TMEM200A, TMEM237, TMEM242, TMEM252, TMEM26, TMEM268, TMEM273, TMEM33, TMEM59L, TMEM63B, TMEM81, TMEM86A, TMEM95, TMOD2, TMOD3, TMPO, TMTC2, TMTC3, TMX3, TNFRSF11A, TNFSF15, TNFSF4, TNFSF8, TNIK, TNIP1, TNIP3, TNNI1, TNPO1, TNR, TOGARAM2, TOLLIP, TOM1, TOMM70, TOP2A, TOR1AIP2, TOR2A, TP53AIP1, TP53INP2, TP53TG5, TPGS2, TPX2, TRAM2, TRAPPC14, TRDMT1, TRHDE, TRIB1, TRIM2, TRIM44, TRIM54, TRIM71, TRIO, TROAP, TRPA1, TRPM5, TRPM8, TSC1, TSC22D3, TSHZ2, TSLIG3A, TSNARE1, TSPAN11, TSPAN14, TSPAN17, TSPAN6, TSPAN9, TTBK1, TTC28, TTC29, TTC39A, TTC39B, TTC39C, TTC7A, TTC7B, TTC8, TTC9B, TTK, TTL, TTLL3, TTPAL, TTYH2, TTYH3, TUB, TUFT1, TVP23B, TWIST1, TXNL4B, UBA1, UBA6, UBE2F, UBE2J1, UBE2K, UBE4B, UBR2, UBR5, UBXN2A, UBXN7, UCK2, UGP2, UHMK1, UNC45B, UNC5D, UNC79, UNC93B1, UPB1, UPK1A, UPK3A, UPRT, UQCC6, UQCRB, UQCRH, USP12, USP13, USP28, USP3, USP31, USP36, USP37, UTRN, UTY, UVRAG, VANGL1, VASH1, VASH2, VASP, VDAC1, VEGFB, VEGFC, VGLL3, VIL1, VNN1, VPS11, VPS13B, VPS36, VPS54, VTI1A, VWA1, VWC2, WAS, WDFY1, WDFY4, WDR11, WDR26, WDR33, WDR5, WDR70, WFDC12, WIZ, WNT2B, WNT5A, WNT7B, WRN, XK, XKR4, XKR7, XKRX, XPR1, XRCC5, XRN1, XXYLT1, YEATS2, YPEL1, YTHDF2, YWHAE, YWHAH, YWHAQ, YWHAZ, YY2, ZBED8, ZBTB20, ZBTB25, ZBTB26, ZBTB34, ZBTB37, ZBTB40, ZBTB8B, ZC3H12C, ZC3H18, ZC3H4, ZCCHC14, ZCCHC24, ZDHHC18, ZDHHC20, ZDHHC3, ZDHHC8, ZDHHC9, ZEB1, ZFAND1, ZFAND4, ZFHX3, ZFP1, ZFP14, ZFYVE9, ZIK1, ZKSCAN4, ZMIZ2, ZNF106, ZNF148, ZNF185, ZNF189, ZNF197, ZNF2, ZNF207, ZNF226, ZNF233, ZNF256, ZNF286A, ZNF3, ZNF322, ZNF324, ZNF341, ZNF362, ZNF366, ZNF385A, ZNF395, ZNF410, ZNF420, ZNF445, ZNF488, ZNF496, ZNF503, ZNF507, ZNF544, ZNF570, ZNF585B, ZNF618, ZNF639, ZNF641, ZNF652, ZNF655, ZNF664, ZNF667, ZNF687, ZNF689, ZNF695, ZNF704, ZNF706, ZNF740, ZNF780B, ZNF804B, ZNF862, ZNF865, ZXDB, ZYX

Column: Table_5.XLSX-mmu-miR-675-3p-miRTarbase
Genes (21): ATOSB, CCDC127, ELL2, FLRT1, IL18R1, LRRC40, MYO1E, NSD2, P4HA3, PRR11, PSTPIP2, RAB9B, SEMA5A, SEMA5B, SLAMF1, SLC15A5, SLC6A6, TMCO1, VDR, WNT7A, ZC3H12A

Column: Table_5.XLSX-mmu-miR-675-3p-TargetScan
Genes (1366): A1CF, AACS, ABCA1, ABCD2, ABCF2, ABHD13, ABI2, ABLIM1, ABTB1, ACAP2, ACER2, ACP6, ACSL5, ACTC1, ACTR8, ADAD1, ADAM11, ADAM12, ADAM19, ADAMTS18, ADAMTS3, ADAMTS5, ADAMTSL3, ADCY2, ADCY7, ADGRG1, ADGRG6, ADNP, AFAP1L1, AFF3, AGA, AGBL5, AGFG1, AGFG2, AGO1, AGPAT3, AGPS, AGXT2, AHI1, AHRR, AIDA, AIFM1, AJAP1, AK1, AK2, AKAP7, ALDOB, ALG3, ALX1, AMER2, AMIGO1, AMIGO3, AMMECR1, AMN, AMOTL1, ANKRD31, ANKRD33, ANKS4B, ANO3, AP3S2, AP5M1, APOBEC4, APOLD1, APOOL, AQP6, AR, ARAP2, ARB2A, ARFGEF3, ARHGAP12, ARHGAP18, ARHGAP26, ARHGEF17, ARHGEF33, ARL16, ARL6, ARL8B, ARMC10, ARMCX3, ARPC4-TTLL3, ARPIN-AP3S2, ARPP19, ARRB1, ARSA, ARSG, ASB11, ASXL2, ASXL3, ATAD3A, ATE1, ATF7IP, ATG4A, ATMIN, ATP2A3, ATP2B1, ATP2B2, ATP5MC3, ATP6V0A2, ATP6V0E1, ATP7A, ATP8A2, ATR, ATRX, ATXN1, ATXN2, ATXN7L3B, AUH, AXL, B3GALT2, B3GALT5, BACE1, BACH1, BAMBI, BAZ2B, BBS4, BCL11A, BCL2, BCL2L2, BCLAF1, BCR, BEAN1, BICC1, BLOC1S2, BMP10, BMPR1B, BMPR2, BNC1, BNC2, BOC, BOLL, BPGM, BRCA1, BRIP1, BTBD2, BTBD7, BTK, C11orf87, C15orf61, C18orf54, C1GALT1C1, C1QBP, C1QTNF3, C1QTNF7, C1orf21, C2orf72, C6orf141, C9orf85, CA5B, CAB39, CABP7, CACHD1, CACNB4, CACNG4, CACUL1, CAD, CADPS2, CALCOCO1, CALD1, CALM1, CAMK2D, CAMSAP2, CANX, CAPN7, CAPRIN1, CASQ1, CASTOR2, CATSPERE, CBX5, CBX6, CC2D1B, CCBE1, CCDC149, CCDC15, CCDC85A, CCDC93, CCER1, CCL4L1, CCN4, CCNJL, CD164, CD180, CD8A, CDADC1, CDC27, CDC37L1, CDC50A, CDC5L, CDC73, CDCA2, CDH2, CDH4, CDH5, CDH7, CDK13, CDK14, CDK6, CDS1, CDV3, CDYL2, CEACAM19, CELF1, CENPP, CEP20, CEP44, CEP57, CEP68, CEP85L, CERCAM, CERK, CERS2, CFAP97, CFD, CFI, CHCHD1, CHD6, CHD7, CHEK1, CHL1, CHMP4B, CHRFAM7A, CHRNA7, CHST11, CHST2, CHST4, CHST9, CHSY1, CHSY3, CIBAR1, CILK1, CIMIP1, CIPC, CITED2, CLBA1, CLCN4, CLCN6, CLDN4, CLEC16A, CLEC3A, CLINT1, CLN6, CLSTN2, CLTC, CMTM4, CNEP1R1, CNGA4, CNKSR2, CNOT6, CNR1, CNTN4, COA5, COL23A1, COL28A1, COL4A3, COL4A4, COLQ, COPS8, COX17, COX20, CPD, CPEB2, CPEB4, CPED1, CPNE3, CPSF4, CPT1A, CRACD, CRADD, CRK, CRLF3, CRPPA, CRYZ, CSMD1, CSMD2, CSMD3, CTDNEP1, CTIF, CTNND2, CUL3, CUL4B, CUL5, CXCL12, CXCR5, CXXC4, CYB5R1, CYBRD1, CYFIP1, CYLD, CYP2A7, CYP3A5, CYRIA, CYTH1, CYTH4, CYTIP, DACH1, DACT1, DAZ4, DCP1A, DCPS, DCT, DCTN3, DCTN4, DCTN6, DCUN1D1, DCUN1D4, DCX, DDI2, DDN, DDR2, DDTL, DDX3X, DDX3Y, DENND6A, DGKE, DGKH, DGKI, DGKQ, DHX9, DIPK1C, DIPK2B, DLG2, DLGAP2, DMC1, DMRT1, DMRTA1, DNA2, DNAJC16, DNM1L, DNMT3A, DOCK3, DPP10, DPP4, DPP6, DPY19L4, DRAM1, DRC5, DSE, DSP, DTHD1, DTWD2, DYNC1I2, DYRK2, EBF1, ECPAS, EDA, EDARADD, EDN3, EDNRB, EEA1, EFR3B, EGFLAM, EGR3, EID1, EIF2A, EIF2AK2, EIF4E3, EIF4EBP1, ELAPOR1, ELAPOR2, ELAVL3, ELF1, ELFN1, ELK3, ELK4, ELL2, ELMO1, ELN, ELOVL5, EMB, EML1, EMSY, ENPP4, ENPP5, EPB41L5, EPC1, EPHA6, EPM2AIP1, EPS15, EPS8L3, ERC2, ERCC6L, ERICH5, ERO1A, ERP44, ERRFI1, ETF1, EXD2, EXO5, EXOC5, EXOC6B, EXOSC7, EXT1, EYA4, EZR, F5, F8, FABP4, FAM107B, FAM110B, FAM131B, FAM135B, FAM13A, FAM168A, FAM169A, FAM204A, FAM227B, FAR1, FAR2, FAS, FBLN7, FBXL20, FBXO28, FBXO47, FCRLA, FEM1B, FERMT2, FGD1, FGF5, FHL5, FIP1L1, FKBP14, FKBP5, FKRP, FLRT2, FMNL2, FMR1, FNBP4, FNDC3A, FNDC3B, FOXG1, FOXN3, FOXO3, FOXP1, FOXQ1, FREM2, FRK, FRMPD4, FRRS1L, FSBP, FSCB, FSTL5, FUNDC2, FUT1, FUT9, FZD3, FZD5, GABPA, GABPB2, GABRB1, GABRB3, GABRG1, GABRP, GABRQ, GALNT1, GALNT15, GALNT3, GALNT5, GALNT7, GALNT8, GAN, GAREM1, GBA2, GCA, GDAP1, GDAP2, GIMAP4, GINS2, GINS3, GJA3, GK5, GLCCI1, GLI3, GLRA3, GMEB1, GMNC, GMPPB, GMPR, GMPS, GNE, GNG5, GOLGA3, GOLGA7B, GORAB, GP5, GPATCH2, GPATCH2L, GPC5, GPN2, GPR107, GPR135, GPR158, GPR15LG, GPR160, GPR161, GPR173, GPR183, GPR37, GPR61, GPRASP3, GPRC5B, GPRIN3, GPX3, GRAMD1C, GRAP, GRAP2, GREB1L, GRIN2A, GRIN2B, GRM1, GSPT1, GUCY1A2, GULP1, GXYLT1, GXYLT2, H1-7, H2BC11, H6PD, HARBI1, HCFC2, HCN1, HDAC9, HDIP1, HECA, HECW2, HEMGN, HHIP, HIGD1A, HINT3, HIPK1, HJURP, HLA-DOB, HMG20A, HMGXB4, HMOX2, HNF1B, HNRNPDL, HOATZ, HOXA11, HOXA3, HOXC8, HOXD11, HOXD4, HPCAL4, HRG, HS2ST1, HSBP1, HSPA2, HSPA4L, HSPA9, HTR2C, HTR6, HTT, ICE1, ID4, IFT54, IFT57, IGF1R, IGLON5, IKZF2, IL20RB, IL5RA, IL7R, INA, INHBA, INO80D, INSIG2, INSR, INSYN2A, INTS12, INTS6, IPO11, IPO9, IRAK1, IREB2, IRF4, ISCA2, ITFG1, ITGA1, ITGA9, ITGB3, ITPA, ITPRIP, JAK1, JMJD6, KATNAL1, KBTBD12, KCMF1, KCNA1, KCNA4, KCNE1, KCNE4, KCNJ5, KCNK1, KCNK10, KCNK12, KCNMB4, KCNS1, KCNV1, KCTD18, KCTD21, KDELR2, KDM1B, KDM5A, KDSR, KIAA0040, KIAA1549, KIAA1671, KIDINS220, KIF20A, KIF21B, KIF24, KIF3B, KIF5C, KIFAP3, KLF10, KLF6, KLF7, KLHL1, KLHL15, KLHL28, KLHL3, KLHL30, KLHL7, KLHL9, KMT5A, KPNA1, KPNA4, KPNB1, KRR1, KRTAP20-3, KRTAP4-11, KSR2, L1CAM, LAMA1, LAMC3, LAMP5, LARGE1, LCA5, LCMT2, LCOR, LGALSL, LHFPL6, LHX9, LIFR, LIMCH1, LIMS1, LIN7A, LIN7C, LIPG, LIPT2, LIX1, LLPH, LMAN2L, LMLN, LNX2, LONP2, LPL, LRAT, LRP6, LRRC19, LRRC20, LRRC28, LRRC8B, LRRTM2, LSAMP, LUC7L3, LZTS1, MACC1, MACF1, MACROD2, MAF, MAK16, MAMSTR, MAN1A2, MANBAL, MAP2K4, MAP3K11, MAP3K2, MAP4K3, MAP7, MAP9, MAPT, MARCKS, MATN3, MBD5, MBNL3, MCFD2, MCTP1, MDFIC, MDGA2, MED12L, MED13, MED14, MED8, MEF2A, MEF2C, MEGF11, METAP1, METTL25, METTL27, MFSD8, MGAT3, MGAT4B, MGAT4C, MGRN1, MICAL3, MICU3, MIMS1, MKLN1, MKX, MMD2, MME, MMGT1, MMP13, MMP14, MMP20, MMP8, MOB3B, MOSMO, MPLKIP, MPP3, MPP7, MPV17L, MPZL3, MRPL19, MRPL3, MRPL52, MSC, MSH6, MSX2, MTARC1, MTF1, MTHFR, MTMR6, MTPN, MTURN, MUC4, MYEF2, MYO5A, MYOM2, MYOM3, N4BP3, NAA20, NAA38, NAA40, NABP1, NAIP, NALF2, NAP1L1, NCAM1, NCK1, NCKAP1, NCOA2, NCOR1, NDNF, NDP, NEK1, NEMP1, NETO1, NFASC, NFAT5, NHSL1, NKAIN2, NKIRAS2, NKRF, NNMT, NODAL, NOP2, NOP56, NOS1AP, NPAT, NR2E1, NR3C2, NR4A3, NRG1, NRIP1, NSRP1, NSUN4, NT5E, NTNG1, NUDT10, NUP160, NUP54, NUP62CL, NUP88, NXF1, NXPH1, NXT2, ODR4, OLFM3, OMP, ONECUT2, ONECUT3, OPCML, OR11A1, ORC2, ORC4, ORMDL2, OSBP, OSBPL8, OST4, OTOGL, OTUD3, OTUD4, OTULINL, OXTR, P2RY1, PABIR1, PACSIN1, PALM2AKAP2, PANK2, PAPPA2, PAQR7, PAQR8, PARPBP, PAX6, PAX7, PAX9, PAXBP1, PCDH12, PCDH17, PCDHA1, PCDHA10, PCDHA11, PCDHA12, PCDHA13, PCDHA2, PCDHA3, PCDHA4, PCDHA5, PCDHA6, PCDHA7, PCDHA8, PCDHA9, PCDHAC1, PCDHAC2, PCDHB2, PCDHB3, PCGF3, PCM1, PDCD4, PDE4D, PDHX, PDIA6, PDK1, PDXDC1, PDYN, PDZD4, PDZD7, PEAK1, PEG3, PELI2, PELI3, PFKM, PGM2, PHACTR1, PHC3, PHF19, PHF21A, PHIP, PHYH, PI4KB, PIAS2, PIGA, PIGR, PIGS, PIK3C2B, PIK3CD, PIK3CG, PIK3R1, PITX2, PJA2, PLA2G12A, PLA2G4F, PLEKHA2, PLEKHA3, PLEKHB2, PLEKHH1, PLPP3, PLPPR1, PLXDC2, PMP2, PNPLA5, POFUT3, POFUT4, POLR1A, POLR2F, POLR3B, POPDC1, POU2F1, POU2F2, PPBP, PPCDC, PPIL1, PPIL4, PPIP5K2, PPM1B, PPM1H, PPM1L, PPP1CB, PPP4R3A, PPT1, PRC1, PRELID3B, PREP, PREX2, PRKAR1A, PRKAR2B, PRKCE, PRKD3, PRMT6, PROM2, PROX2, PRR5L, PRRC2C, PRRG2, PRRG4, PRRX1, PRUNE2, PSME3, PSTPIP1, PTAR1, PTBP2, PTDSS1, PTEN, PTK2B, PTPRR, PTPRT, PURA, PURB, PXMP4, PYGO1, QSOX1, RAB14, RAB2A, RAB36, RAB8B, RAB9B, RABEP1, RAD51C, RAD54B, RAD9A, RALGAPB, RALGPS1, RANBP3L, RAP1A, RAP1GAP, RAP1GDS1, RAPGEF4, RASAL2, RASGRP1, RASGRP3, RAVER2, RBM12, RBM18, RBM23, RBM28, RBM47, RBM48, RC3H1, RCOR1, REEP5, REEP6, REPIN1, REPS2, RETREG2, RFC5, RFX3, RGMA, RGS12, RGS18, RIC8A, RIC8B, RIMBP2, RIOX2, RLBP1, RLN2, RNASE2, RNF11, RNF111, RNF115, RNF149, RNF152, RNF169, RNF41, ROBO2, ROCK1, ROCK2, ROMO1, RORB, RP1, RPGRIP1L, RPL36A-HNRNPH2, RPRD2, RPS6KA2, RPS6KB1, RRP15, RRP8, RSBN1L, RSF1, RSPH3, RSPO1, RSRP1, RWDD2A, RYBP, S1PR1, S1PR3, SACK1G, SAMD5, SARM1, SAXO2, SAXO6, SBSPON, SC5D, SCEL, SCN2B, SCRN1, SDK2, SEC23A, SEC63, SEH1L, SEL1L, SELENON, SELENOP, SEMA3C, SEMA3D, SEMA5B, SEPTIN6, SEPTIN8, SERPINA4, SERPINE1, SERTAD2, SESTD1, SETD5, SETD7, SF3A3, SF3B5, SFPQ, SFRP1, SFT2D3, SFTPA1, SGCB, SGCD, SGIP1, SGSM3, SH2D2A, SH2D4A, SH3BP2, SH3GLB2, SH3TC2, SHMT1, SHTN1, SIM2, SIX4, SKIC8, SLAMF1, SLAMF7, SLC12A3, SLC12A7, SLC13A1, SLC17A6, SLC17A9, SLC1A2, SLC20A2, SLC24A2, SLC25A12, SLC29A1, SLC2A12, SLC2A13, SLC30A1, SLC30A7, SLC30A8, SLC35B2, SLC35E3, SLC35G1, SLC36A4, SLC44A1, SLC4A7, SLC5A12, SLC6A11, SLC7A11, SLC7A14, SLC8A1, SLC9A7, SLCO3A1, SLCO5A1, SLF1, SLITRK4, SMAD2, SMAD5, SMC2, SNAPC3, SNPH, SNRNP27, SNRNP48, SNRPD1, SNX13, SNX2, SNX24, SOCS4, SOCS5, SOCS7, SOX12, SOX5, SOX6, SPACA5, SPACA5B, SPAST, SPATA6, SPATS2L, SPINT1, SPIRE1, SPOCK1, SPOPL, SPPL2A, SRD5A3, SREK1IP1, SRI, SRPK2, SRSF1, SRSF10, SRSF2, SS18L1, SSR1, ST13, ST18, ST3GAL6, ST6GALNAC3, ST8SIA3, STARD13, STEAP4, STIM2, STIMATE, STK32A, STK39, STOX2, STRADA, STRN, STX12, STX17, STX7, STXBP4, STXBP5L, SUCLG2, SULF1, SUN2, SURF2, SUSD5, SV2C, SYN3, SYNCRIP, SYNE3, SYNJ1, SYNPO, SYNPO2L, SYNPR, SYS1, SYT12, SYT17, SZT2, TAF13, TAF1B, TAF9B, TAOK1, TAP2, TAX1BP1, TBC1D16, TBC1D19, TBC1D5, TBL1XR1, TBX15, TCAF2, TCEAL4, TCF12, TECTB, TENT4A, TENT5C, TET2, TFAM, TFAP2B, TFEC, TG, TGFA, TGFBR1, TGOLN2, TIGD2, TIMM22, TIMMDC1, TIMP3, TIMP4, TJP1, TK2, TLR4, TLR7, TM6SF1, TMC8, TMCC3, TMCO1, TMED3, TMED8, TMEM123, TMEM178B, TMEM218, TMEM233, TMEM236, TMEM248, TMEM255A, TMEM26, TMEM39A, TMEM41B, TMEM44, TMEM45B, TMEM64, TMEM95, TMEM97, TMOD2, TMPPE, TMPRSS11E, TNFAIP8, TNFRSF11A, TNFRSF13C, TNFRSF9, TNIK, TNKS, TNNI1, TNPO1, TNPO2, TOMM40L, TOMM5, TOPBP1, TOR1AIP2, TPK1, TPRG1L, TRAF3, TRAM2, TRDMT1, TREML4, TRIM37, TRIM5, TRIM58, TRIM9, TRIP13, TRMT6, TRMT9B, TRPM7, TSC22D2, TSHZ2, TSLIG3A, TSNAX, TSPAN17, TSPAN2, TSPAN3, TSPAN9, TSR2, TTC19, TTC39A, TTF2, TTLL11, TTLL3, TTLL7, TTN, TTPAL, TUB, TUBA4A, TULP4, TUSC3, TWSG1, UBASH3B, UBE2G2, UBE2QL1, UBE2W, UBE3C, UBL3, UBL4A, UBN2, UBOX5, UBR2, UBXN7, UFSP2, UGT8, UHMK1, ULK1, ULK2, UNC119B, UNC13C, UNC45A, UNC5A, UNC5B, UNC5C, USF3, USP12, USP25, USP3, USP31, USP38, UTP14C, VCAN, VCPIP1, VGLL3, VIRMA, VPS13B, VPS26C, VPS29, VPS36, VPS37A, VPS53, VTA1, VWC2, WBP2NL, WDR12, WDR13, WDR33, WDR37, WDR90, WIF1, WIPF2, WLS, WNT7A, WNT7B, WWC2, XKR4, XPO7, XRCC5, XRRA1, YAF2, YAP1, YIF1B, YIPF5, YME1L1, YPEL1, YTHDF2, ZBTB20, ZBTB41, ZC3H12B, ZC3H14, ZC3HAV1, ZCCHC3, ZDHHC14, ZDHHC17, ZDHHC3, ZFHX2, ZFP62, ZFX, ZFYVE9, ZHX1, ZHX3, ZIC2, ZIK1, ZMYND11, ZNF146, ZNF148, ZNF185, ZNF2, ZNF22, ZNF24, ZNF281, ZNF329, ZNF451, ZNF558, ZNF618, ZNF667, ZNF711, ZNF740, ZNF784, ZNF790, ZNF804B, ZNRF2

Column: Table_5.XLSX-mmu-miR-675-3p-result
Genes (6): ELL2, RAB9B, SEMA5B, SLAMF1, TMCO1, WNT7A
